Paper: PMC6926425
Gene lists read by software from the paper's tables and supplementary files (Rummagene). Names were converted to human gene symbols, whatever the organism studied; row order is not kept.

Column: MSB-15-e8983-s003.xlsx-Table_EV2-gRNA_sequences_used_in_this_study
Caption: reported to be misregulated in human tumors along with scrambled and POLR2A control gRNAs (**Table EV2**)  Table EV2  Click here for additional data file
Genes (21): ABL1, AKT1, APC, ATM, ATR, BUB1, CCNA2, EGFR, ERBB2, GOLGA2, HMGA1, HPRT1, JUN, KRAS, PLK1, POLR2A, TGFBR1, TP53, TTK, VHL, WEE1
